Paper: PMC7047826
Source: Rummagene, which extracts columns of genes from supplementary tables. Genes are given as human symbols even where the study used another organism, and not in the table's order.

Column: fphys-11-00119.nxml--Gene_probe
Caption: This was followed by preamplification, then taqman analysis of the seven genes listed in **Table 1**  List of ovine specific probes for TaqMan Gene Array18s (housekeeping gene)IL-6IL-8IL-10IL-1βCTGFCYR61EGR1
Genes (5): IL10 EGR1 IL6 CCN2 CCN1
